Gene lists read by software from the paper's tables and supplementary files (Rummagene). Names were converted to human gene symbols, whatever the organism studied; row order is not kept.

Genes (1397): A1CF A2M ABCA8 ABCB1 ABCD3 ABHD17C ABI3BP ACAD8 ACAN ACAT1 ACBD4 ACE ACKR3 ACSM3 ACSS1 ACSS2 ACTN4 ACTR3 ACVR2A ADAM12 ADAMTS18 ADAMTS2 ADGRD1 ADIPOR2 ADIRF ADK ADRA1B ADRB1 AFF4 AFG1L AGT AGTR1 AGTR2 AHCYL1 AHCYL2 AHSA1 AKAP10 AKIRIN2 AKR1C3 AKR7L AKTIP ALDH1L1 ALDH6A1 ALDOB ALPK1 AMBRA1 AMD1 AMMECR1L ANAPC5 ANGPT1 ANGPTL1 ANGPTL2 ANGPTL6 ANGPTL7 ANGPTL8 ANKH ANKIB1 ANKRD17 ANKRD44 ANKS1B ANO1 ANO4 ANO5 ANTXR1 AOAH AOC2 AOC3 AOPEP AP1G1 AP3S1 AP4S1 APCDD1 APH1A APPBP2 AQP1 ARAP2 ARF4 ARF5 ARF6 ARFIP2 ARHGAP15 ARHGAP18 ARHGAP5 ARHGEF33 ARHGEF6 ARID5B ARIH1 ARL8A ARL8B ARPC2 ASB8 ASF1A ASPA ASPN ATF2 ATG4A ATG5 ATL2 ATOSB ATP11B ATP1A1 ATP1B1 ATP2A2 ATP2B2 ATP2C1 ATP5MC3 ATP6V1H ATXN2 AUP1 AZIN1 B3GNT9 B4GALNT3 BAG3 BAIAP2L2 BAMBI BBOF1 BCL11B BCL2 BCL2L1 BCL6 BDNF BECN1 BEND5 BGLAP BHLHE22 BHLHE40 BHMT BICC1 BLNK BLOC1S1 BMI1 BMP1 BMP6 BMP8A BMP8B BRAF BRD4 BRPF1 BTG1 BTN3A1 C11orf96 C15orf61 C1QL3 C1QTNF1 C1QTNF2 C1QTNF3 C1QTNF6 C1QTNF7 C2CD2L C3AR1 C6orf62 C7 CA12 CAB39 CACNA1G CACNB4 CALB1 CALM2 CAMK1 CAPN6 CARNMT1 CASP4 CASR CCAR1 CCDC178 CCDC3 CCDC47 CCDC68 CCDC80 CCDC85A CCN4 CCNL1 CCSER2 CD109 CD34 CD36 CD44 CD93 CDC14C CDC40 CDC42 CDC42BPA CDH15 CDK11B CDK13 CDK8 CDKN2C CDYL2 CEBPA CENPB CEPT1 CERCAM CES4A CFH CFL2 CGREF1 CHAD CHD3 CHIC2 CHL1 CHMP4B CHPT1 CHRDL2 CHRNA2 CHSY3 CHUK CITED2 CKMT1A CLCN3 CLCN5 CLEC11A CLEC3B CLIC3 CLK3 CLK4 CLPTM1 CLPX CLYBL CMIP CMKLR1 CMPK1 CNBP CNIH1 CNNM1 CNNM2 CNOT2 CNOT4 CNOT6L CNRIP1 CNTNAP5 COL10A1 COL11A1 COL11A2 COL12A1 COL14A1 COL15A1 COL16A1 COL1A1 COL1A2 COL24A1 COL3A1 COL5A1 COL5A2 COL6A2 COL6A3 COL8A1 COL8A2 COL9A2 COMP COPS2 COPS3 COPS6 COPZ2 COQ9 CORIN CORO2B CORT CP CPE CPEB1 CPEB2 CPEB3 CPEB4 CPN2 CPQ CPXM2 CREB3L1 CREBBP CRK CRTAM CRYAB CRYGS CRYL1 CSAD CSDE1 CSNK1A1 CSNK1A1L CSNK1G3 CSNK2A2 CSNK2A3 CST3 CTDSP1 CTHRC1 CTSA CTSK CTSS CUL3 CXCL14 CXXC5 CYBB CYBRD1 CYGB CYLD CYP24A1 CYP27B1 CYP2A13 CYP2E1 CYP4B1 CYS1 CYSLTR1 DAPK2 DAZAP2 DCAF1 DCAF8 DCN DCUN1D1 DCUN1D3 DCUN1D5 DDAH1 DDI2 DDX5 DDX50 DEDD DENND1A DENND1B DERL1 DERL2 DGAT2 DGCR8 DGKG DHX15 DIO2 DIPK1A DIPK1C DKK1 DKK3 DLG2 DLK1 DLX3 DLX5 DMP1 DMTN DNAH7 DNAJA1 DNAJA4 DNAJB1 DNAJB4 DNAJC1 DOCK10 DPP4 DPT DTNB DTX3 DUSP1 DUSP2 DUSP7 DYNC1I1 DYNLL1 DYNLL2 DYRK1A EBF1 ECM2 ECRG4 EED EGFL6 EGLN1 EGR1 EGR2 EGR3 EHD1 EIF1 EIF3J EIF4A2 EIF4G2 EIF5 EIF5A EIF5AL1 ELL2 ELN ELOVL7 EMC3 EMC4 EMC7 EMCN EML5 EMP1 EMP3 EMSY EMX2 ENG ENOX1 ENPEP ENPP2 ENPP3 ENPP6 ENTPD3 ENTPD5 ENY2 EPB41L1 EPC1 EPC2 EPHA3 EPHA5 ERAP2 ERC2 ERI3 ERLIN2 ERP44 ERRFI1 ESRRA ESRRG ETF1 ETFA ETV1 EVI2A EVI5 EXOC6 EXT1 EYA4 F13A1 F13B FAF1 FAM120A FAM13B FAM168A FAM180A FAM180B FAM43A FAM76A FAP FAR1 FBLN5 FBXL14 FBXL17 FBXL5 FBXO11 FBXO33 FBXO8 FBXW11 FBXW2 FGD3 FGF9 FGFBP2 FGGY FHIP1B FHL1 FIBIN FLI1 FMO1 FNDC1 FOS FOXI1 FOXQ1 FRK FTCDNL1 FTH1 FUT8 FUT9 FXR1 FZD1 FZD8 GAB1 GABARAP GABARAPL1 GABARAPL2 GABRB2 GADD45B GALNT1 GALNT18 GALNT5 GAS2 GASK1B GATA2 GATM GBP1 GBP6 GCLM GDF10 GGNBP2 GHR GJB1 GK GK2 GK3 GLIPR1 GLIS3 GLS GLUD1 GLUD2 GLYATL2 GMCL2 GNAI2 GNAS GNAT3 GNB2 GNG11 GNGT2 GOLGA8N GPC1 GPD1 GPHN GPM6A GPNMB GPR137B GPR52 GPR68 GPR85 GPX3 GRAMD1B GRIA2 GRIA3 GRID1 GRIK2 GRINA GSK3B GSN GSPT1 GSTM1 GSTM3 GTF2H1 GXYLT2 H2AC16 H2AC17 H2AC25 H2AC6 H2BC13 H2BC15 H2BC17 H2BC18 H3-3B H3-5 H3C13 H4C12 H4C9 HABP2 HAPSTR1 HBP1 HCFC2 HECTD1 HERC1 HERC4 HGD HHATL HIC1 HIPK1 HIPK3 HLF HM13 HMGCS2 HMX2 HNF1B HNF4A HNRNPA2B1 HNRNPA3 HNRNPH1 HNRNPH2 HNRNPK HNRNPM HOXA10 HOXA11 HOXA4 HOXA5 HOXA6 HOXA7 HOXA9 HOXB6 HOXB7 HOXB8 HOXC10 HOXC4 HOXC5 HOXC6 HOXC8 HOXC9 HOXD10 HOXD11 HOXD4 HOXD8 HOXD9 HPCAL1 HPCAL4 HPRT1 HSPA1A HSPA1B HSPA1L HSPA5 HSPA6 HSPB6 HSPB7 HTRA1 HTRA3 IBSP ID2 IER5L IFI44 IFITM5 IGF1 IGF2 IGFBP7 IGIP IGSF10 IHH IKZF1 IL11RA IL1R1 ILRUN IMMP1L ING3 ING4 INHBA INPP1 INSC INTS6 IPO13 IQSEC2 IQUB IRF2BPL IRS2 IRX3 IRX5 ISLR ITCH ITGA10 ITGA11 ITGA4 ITGB3 ITGBL1 ITPR1 IVNS1ABP JAGN1 JAM2 JHY JUN JUNB KANSL1L KAT2B KAZALD1 KCMF1 KCNC2 KCNK2 KCNMA1 KCNMB2 KCTD12 KCTD4 KDELR3 KDM2A KDM7A KERA KHDC4 KIF6 KL KLF10 KLF13 KLF2 KLF4 KLF7 KLF9 KLHDC10 KLHL32 KLHL6 KMT2E KPNA3 KPNA4 KREMEN1 LAMA4 LCOR LCORL LDB1 LDLRAD4 LGALS1 LGALS3 LGALS7 LHX1 LIN54 LIN7B LMNA LMO2 LMO4 LMO7 LONRF3 LOX LPL LRRC15 LRRC17 LRRC8E LRRK2 LRRTM2 LSM12 LSP1 LTBP2 LTBR LTC4S LUM LYST LYVE1 MACO1 MACROD2 MAF MAFB MALRD1 MAN1A1 MANF MAP1LC3A MAP2K4 MAP2K5 MAP2K7 MAP3K10 MAPRE3 MAPT MARK2 MARK4 MAT2A MATN2 MATN4 MB MBD5 MBD6 MBNL1 MBNL2 MCCC1 MCTS2 ME3 MECOM MED13 MED21 MED31 MEF2A MEF2C MELTF MEMO1 MEOX2 MEPE METAP1D MEX3C MFSD1 MGLL MGP MIA2 MID2 MINDY3 MITF MIX23 MKLN1 MKX MLC1 MLLT10 MMP13 MMP16 MMP2 MMUT MNT MOSMO MPP1 MPPED2 MR1 MRAS MSANTD2 MSI2 MSL1 MSL2 MTA2 MTCP1 MTDH MTF1 MTMR4 MTSS1 MTX2 MXRA5 MYCBP2 MYL3 MYL6 MYLK MYLK4 NAA30 NAA60 NABP1 NACC2 NCAM2 NCKAP1 NCKAP1L NCOA2 NCOR1 NCR3LG1 NDEL1 NDFIP1 NDNF NDST4 NDUFAB1 NDUFS1 NDUFS4 NEXMIF NFIA NFIB NFIC NFIX NGEF NINJ2 NIPBL NLK NNMT NOG NOX4 NPHS2 NPNT NPR2 NPTN NR1D1 NR2F2 NR3C1 NR3C2 NR4A1 NR4A2 NR4A3 NRG1 NRK NRXN2 NSFL1C NT5E NUDT3 NUFIP2 NUPR1 OAZ2 OGDH OGN OLFM3 OLFML1 OLFML2B OMD OPHN1 OSBPL6 OSBPL9 OSR2 OST4 OSTN OTUD7B P4HA2 P4HA3 PABIR1 PAFAH1B1 PAIP2 PANK1 PANX3 PAPOLA PAQR7 PAQR9 PAX2 PAX8 PC PCBP1 PCBP2 PCBP3 PCDH17 PCDH7 PCF11 PCK1 PCMTD1 PDCD10 PDE1A PDE4B PDE4DIP PDE7B PDGFRL PDIK1L PDK2 PDZRN4 PEA15 PEX13 PFN2 PHACTR1 PHEX PHF12 PHF20L1 PHF21A PHOSPHO1 PHYHIPL PI16 PIAS2 PICALM PID1 PIGA PIK3CA PIM3 PIN4 PKP4 PLA2G4A PLA2G5 PLA2R1 PLAC9 PLCL1 PLCXD2 PLD1 PLEKHA6 PLOD2 PLPP4 PLSCR4 PMP22 PODNL1 POLDIP2 POSTN POTEF POTEI POU3F3 PPARG PPARGC1A PPFIBP2 PPIB PPIC PPM1A PPM1L PPP1CB PPP2CA PPP2R2A PPP2R5A PPP2R5B PPP2R5E PPP3CA PPP3CB PPP3R1 PPP4R3A PPP4R3B PPP6C PRDM6 PRELID1 PRELP PRKAA2 PRKACA PRKAG3 PRKCE PRKRIP1 PRODH2 PRP4K PRPF19 PRPF39 PRPS1L1 PRPSAP1 PRR16 PRRX1 PRSS35 PSMA5 PSMB7 PSMC1 PSMC6 PSMD11 PSMD14 PSME3 PTBP2 PTCHD1 PTEN PTER PTGDS PTGES PTGFR PTGR3 PTH1R PTK2B PTN PTPRD PUM2 PURA PURB PXDC1 QKI QRICH1 RAB10 RAB11A RAB14 RAB18 RAB1A RAB1B RAB21 RAB27B RAB2A RAB30 RAB35 RAB5IF RAB6A RAB6C RAB6D RAB7B RAI2 RALGAPA1 RAMP1 RANBP3L RANBP9 RAP1A RAP1B RAPGEF2 RAPGEF3 RAPGEF4 RARA RASA1 RASSF9 RBBP7 RBFOX1 RBM26 RBM4B RBP4 RCN3 RCOR3 RDH10 RDX REEP1 REM1 RERG RETREG1 RETREG2 REXO2 RFX1 RFX7 RGCC RGL1 RHBDL2 RHOA RHOB RHOT1 RIC8B RIOK3 RIPOR3 RNF103 RNF11 RNF121 RNF128 RNF13 RNF130 RNF139 RNF44 RNFT1 RORA RORC RPRD1B RPS27 RPS6KB1 RRAGC RSPRY1 RTL3 RUNX1 RUNX2 RYBP S100A13 S100A16 S100A4 S100A6 S1PR1 SACM1L SAMD5 SAR1B SATB2 SCAMP5 SCARA3 SCARF2 SCRG1 SCUBE1 SEC11C SEC14L3 SEC16B SEC22A SEC22B SEC62 SELENOP SERF2 SERPINF1 SERTAD1 SERTAD2 SERTAD4 SF1 SF3B1 SFRP4 SFXN3 SGCD SGK1 SGMS1 SGMS2 SH2B1 SH3PXD2A SHISA4 SHOC2 SHOX2 SIAH2 SIDT2 SIK2 SIL1 SIX2 SKI SKP1 SLAIN2 SLC12A1 SLC12A3 SLC13A1 SLC13A5 SLC16A11 SLC22A17 SLC22A4 SLC22A5 SLC22A6 SLC25A12 SLC25A28 SLC25A35 SLC30A4 SLC34A1 SLC35D1 SLC35E3 SLC36A2 SLC40A1 SLC41A2 SLC4A4 SLC5A11 SLC5A2 SLC5A8 SLC60A1 SLC6A13 SLC6A20 SLC6A6 SLC8A1 SLC8A3 SLC9A8 SLCO3A1 SLIT3 SLMAP SLPI SLTM SMAD4 SMAD6 SMAD9 SMAP1 SMARCA2 SMG7 SMIM10 SMOC2 SMPD3 SMPDL3A SMTN SMURF2 SNAP25 SNORC SNRK SNX1 SNX12 SNX13 SNX17 SNX18 SOST SOSTDC1 SOX6 SP100 SP3 SP5 SP7 SPAG9 SPARC SPARCL1 SPATA22 SPATA24 SPHK1 SPI1 SPNS2 SPON2 SPOP SPP1 SPRYD3 SREK1 SRF SRP54 SRPRA SRPX2 SRR SRSF1 SRSF2 SRSF5 SSBP3 SSPN ST3GAL1 ST7L ST8SIA1 STAG1 STARD10 STC1 STEAP4 STIM1 STING1 STK16 STK38 STK39 STRN3 STXBP5L SUCLG2 SUFU SUSD5 SVEP1 SYCP2 SYNCRIP SYS1 SYT12 SYT15 SYT8 SYTL2 SYTL4 SYVN1 SZRD1 TAF10 TAF12 TAF1L TANC2 TAOK1 TAX1BP1 TBC1D10A TBC1D12 TBC1D19 TBC1D8B TBX15 TBX2 TCEA3 TCF21 TCTA TEK TENT4B TENT5A TENT5C TET2 TFAP2B TFEB TFEC TGFB1I1 TGFB3 THBD THBS2 THRA THRB TIAL1 TIMP1 TIMP2 TIMP3 TINAG TIPARP TIPE3 TLK2 TLN2 TLR1 TM9SF1 TM9SF3 TMEM100 TMEM117 TMEM119 TMEM161B TMEM164 TMEM174 TMEM178A TMEM204 TMEM208 TMEM233 TMEM238 TMEM243 TMEM260 TMEM39A TMEM39B TMEM45A TMEM59 TMEM60 TMEM63B TMEM9B TMTC2 TNC TNN TNNT3 TNRC6A TNRC6B TOB1 TOMM70 TOP1 TP53INP2 TRA2B TRAK2 TRAPPC14 TRH TRIM3 TRIM38 TRIM7 TRIM8 TRIP12 TRIR TRNAU1AP TRPM7 TRPS1 TSC22D2 TSC22D3 TSHR TSPAN11 TTC36 TTLL13 TUBA4A TXNL1 U2AF2 U2SURP UBALD1 UBAP1 UBAP2L UBB UBE2B UBE2D2 UBE2D3 UBE2E1 UBE2E3 UBE2K UBE2L3 UBE2M UBE2N UBE2Q1 UBE2Q2 UBE2QL1 UBE2R2 UBE2W UBE3A UBE4A UBFD1 UBLCP1 UBR3 ULBP2 UPB1 UPF2 UQCC5 USP15 USP2 USP34 UXT VAMP2 VAPA VCPIP1 VDAC3 VDR VEGFA VEGFB VEZF1 VIL1 VIT VLDLR VPS11 VPS29 VPS35 VPS41 VPS54 VSTM2A VTI1A WAC WASL WBP1 WDR20 WDR26 WDR33 WDR93 WFDC1 WIF1 WNK1 WNK4 WNT10B WT1 WWC1 WWP1 WWP2 XAF1 XYLB YAF2 YBX1 YIPF4 YPEL3 YPEL5 YTHDC1 YTHDF2 YTHDF3 YWHAZ YY1 ZBTB18 ZBTB20 ZBTB26 ZBTB37 ZBTB7C ZC3H12C ZC3H14 ZCCHC2 ZDHHC16 ZDHHC3 ZDHHC5 ZDHHC6 ZEB2 ZFAND2A ZFAND2B ZFAND3 ZFAND5 ZFHX4 ZFP36 ZFR ZFTRAF1 ZMAT5 ZMYND11 ZNF148 ZNF207 ZNF326 ZNF469 ZNF503 ZNF706 ZNF740 ZNF771 ZNF800 ZNF804A ZPLD1 ZRANB1 ZSWIM5 ZSWIM6 ZSWIM8
Column: mmc3.xlsx-Marged-Unnamed_2
Caption: Multimedia component 3

Genes (1858): AAAS AARS1 AARS2 ABCA3 ABCA7 ABCC4 ABHD12 ABHD12B ABHD6 ACADS ACADSB ACAP1 ACAT2 ACBD7 ACOXL ACTA1 ACTC1 ACTMAP ACTN3 ACTRT3 ACVR1B ACVR2B ACYP1 ADA2 ADAM19 ADAM23 ADAM8 ADAMTS15 ADAMTS16 ADAMTS19 ADAMTS20 ADCY2 ADCY5 ADD2 ADGRB2 ADGRE2 ADGRV1 ADH5 ADM ADM2 ADORA1 ADPRH AEN AFAP1L1 AGBL2 AGRN AGTPBP1 AIRIM AJAP1 AK3 AK7 AKAP1 AKAP12 AKAP5 AKAP7 AKNA ALDH16A1 ALDH3A2 ALDH4A1 ALDH5A1 ALDH7A1 ALDOC ALG10 ALKAL2 ALPK3 AMN1 AMZ2 ANK1 ANKDD1A ANKLE1 ANKRD13B ANKRD16 ANKRD23 ANKRD9 ANKS6 ANKZF1 ANLN ANOS1 ANXA3 ANXA9 AP1M2 AP1S3 AP5B1 APOBEC3F APOC1 APOE ARAP3 ARG2 ARHGAP11A ARHGAP11B ARHGAP19 ARHGAP25 ARHGAP27 ARHGAP33 ARHGAP39 ARHGAP45 ARHGEF10L ARHGEF16 ARHGEF39 ARID3A ARID3B ARK2C ARL5B ARMC9 ARRDC1 ART5 ARVCF ASB13 ASF1B ASMTL ASNS ASPHD1 ASPHD2 ASRGL1 ATAD3A ATAD3B ATAD5 ATCAY ATF7IP2 ATG14 ATG4D ATP11A ATP13A2 ATP1A2 ATP2A3 ATP2C2 ATP6V0E2 ATP6V1G2 ATP8B3 AURKA AURKB AXIN1 B3GALNT2 B3GALT5 B4GALNT4 BAIAP2L1 BAIAP3 BBC3 BBS9 BCAM BDH1 BICRA BIRC5 BLACAT1 BLM BLOC1S3 BLTP3A BMAL2 BMP7 BORCS6 BRAP BRCA2 BRD3 BRD3OS BRSK2 BSPRY BST2 BTBD3 BTBD8 BUB1 BUB1B C12orf76 C13orf42 C15orf40 C17orf58 C17orf67 C18orf54 C1RL C1orf115 C1orf210 C1orf226 C1orf74 C2CD4C C2orf15 C3 C5orf22 C5orf34 C6orf136 C6orf47 C8orf33 C9orf40 CA14 CA4 CABYR CACNA1B CACNA1H CACNA2D2 CAD CADM4 CADPS CALB2 CAMKV CAMSAP3 CAND2 CAP2 CAPN10 CAPN5 CARD10 CARD11 CARHSP1 CARMIL2 CASC3 CASP6 CASP9 CASTOR2 CAVIN4 CBLC CBS CBX2 CBX7 CCDC102A CCDC112 CCDC136 CCDC137 CCDC138 CCDC15 CCDC150 CCDC152 CCDC18 CCDC40 CCDC61 CCDC74B CCDC77 CCDC88B CCDC88C CCHCR1 CCNA2 CCNB1 CCNB1IP1 CCNB2 CCNE1 CCNF CCNG2 CCNJ CCNJL CCSAP CD1D CD46 CD74 CD83 CDA CDC20 CDC25A CDC25C CDC42BPG CDC45 CDC6 CDC7 CDCA2 CDCA3 CDCA7 CDCA7L CDCA8 CDCP1 CDH1 CDH3 CDH4 CDHR1 CDIP1 CDK1 CDK5R1 CDK5RAP1 CDKAL1 CDKN3 CDON CDS1 CDT1 CEBPZOS CELSR1 CELSR3 CENPA CENPE CENPF CENPH CENPK CENPM CENPQ CENPV CEP128 CEP131 CEP152 CEP170B CEP192 CEP43 CEP68 CEP72 CEP85 CERS1 CETN3 CFAP263 CFAP70 CFLAR CGN CHAF1A CHAF1B CHAMP1 CHCHD10 CHD7 CHEK1 CHEK2 CHODL CHRM3 CHRNA3 CHRNA5 CHRNB4 CHST2 CHTF18 CIMAP3 CIP2A CITED4 CKS1B CLDN10 CLDN23 CLDN3 CLDN4 CLDN6 CLDN7 CLEC2D CLMB CLSPN CLSTN3 CMSS1 CNIH2 CNKSR1 CNN2 CNOT12 CNTFR CNTNAP2 CNTNAP3 COASY COBL COCH COL18A1 COL23A1 COL26A1 COL4A1 COL4A2 COQ5 COQ7 COQ8A CORO1A CORO2A CORO7 COX15 CPAMD8 CPNE7 CPS1 CPT1C CPT2 CPVL CR1L CRABP1 CRACD CRACR2B CRIP3 CRIPTO CRLF1 CRMP1 CRYBG2 CSMD2 CTDP1 CTH CTIF CTNNA3 CTNND2 CTSV CTU1 CUX2 CWF19L2 CXADR CXCL12 CXCL5 CXCL6 CXCR4 CYP11A1 CYP26A1 CYP2S1 DACT2 DAPK1 DBF4 DBF4B DBNDD1 DBT DCAF16 DCBLD2 DCC DCK DCP2 DCUN1D2 DDIT4L DDR1 DDX28 DEF6 DENND3 DEPDC1 DEPDC1B DGKE DHCR7 DHFR DHRS13 DHTKD1 DHX32 DHX37 DIAPH3 DIMT1 DIP2A DIPK1B DLAT DLEU7 DLGAP1 DLGAP5 DLL1 DLL3 DMAC2 DMAP1 DMKN DNA2 DNAH11 DNAH14 DNAJC16 DNAJC27 DNAJC5 DNALI1 DNASE1 DNMBP DNMT1 DNMT3B DNPEP DOCK3 DOCK5 DOP1B DPEP3 DPH6 DPP10 DPPA4 DPYSL4 DPYSL5 DRAM1 DRAXIN DSC2 DSG2 DSP DTD1 DTX1 DUS4L DUSP4 DYDC2 DYRK3 DYSF DZANK1 E2F1 E2F7 EBF3 ECE1 ECHDC2 ECHDC3 ECI1 ECT2 EDARADD EDN1 EEPD1 EGFL7 EHHADH EHMT1 EHMT2 ELF3 EMB EME1 ENO2 ENO3 ENPP4 ENPP5 ENTPD6 EPB41L4A EPCAM EPN2 EPN3 EPPK1 EPS8L1 EPS8L2 ERBB3 ERCC6L ERMARD ERVMER34-1 ESPL1 ESYT3 ETV4 EXO1 EXOC2 EXOSC8 EXPH5 EXTL3 F11R F12 F2RL1 FADS2 FAM110A FAM117B FAM124A FAM131B FAM169A FAM171B FAM216A FAM221A FAM234B FAM241B FANCA FANCB FANCD2 FANCE FANCG FANCI FANCM FAR2 FARSB FASN FASTKD3 FAXC FBN3 FBRSL1 FBXO2 FBXO27 FBXO41 FCHO1 FDFT1 FEN1 FERMT1 FGD4 FGD5 FGF11 FGF19 FGF8 FGFBP3 FGFR4 FHIT FIGNL1 FKBP8 FKBPL FLT1 FLT4 FLVCR1 FN3K FOXA3 FOXB1 FOXH1 FOXJ1 FOXL2NB FOXM1 FOXRED2 FRAT2 FREM1 FREM2 FRMD5 FRZB FSD1 FUS FUT1 FYCO1 G2E3 GAA GABRA5 GABRG2 GABRP GAL GAL3ST1 GAL3ST3 GALNT12 GALNT13 GALNT16 GALNT17 GAN GAPDHS GARIN5A GART GATA5 GATAD2A GBX2 GCA GCH1 GCK GCNT2 GCSH GDF15 GFPT2 GGCT GGT1 GHDC GINS1 GINS2 GINS3 GINS4 GLB1L2 GLB1L3 GLDC GLE1 GLI4 GLMN GLT1D1 GMNN GNAL GNB1L GNG7 GNPDA1 GOLGA6L10 GOLGA6L9 GPALPP1 GPC2 GPD2 GPLD1 GPN3 GPR143 GPR19 GPR3 GPR37 GPR63 GPRC5B GRAMD1A GRAMD4 GRB14 GRB7 GRHL1 GRIP1 GRK3 GRM4 GRTP1 GSKIP GSTO2 GSTZ1 GTF3C2 GTF3C4 GTF3C5 GTPBP3 GTSE1 GUCA1A H1-1 H1-10 H1-3 HACD1 HAGHL HAS3 HASPIN HAUS4 HAUS6 HAUS8 HCFC1R1 HCN3 HCN4 HDAC11 HDAC4 HDAC7 HDHD3 HDHD5 HERC5 HERC6 HES6 HFE HFM1 HIC2 HID1 HIF3A HIP1R HJURP HK1 HK2 HLA-DMA HLA-DOA HMCES HMGA1 HMGA2 HMGB2 HMGCR HMMR HNRNPUL2 HOOK2 HPDL HPN HPS3 HPS6 HRK HROB HS3ST4 HSD17B11 HSD17B12 HSH2D HTATIP2 HTR1D HTT IBA57 ICAM1 ICE2 IFITM1 IFNLR1 IFT54 IGDCC3 IGF2BP1 IGF2BP3 IGFBP2 IGFBPL1 IGFLR1 IGHMBP2 IGLON5 IGSF9 IGSF9B IKBKB IL17RD IL20RB IL6R IMPA2 IMPACT INCENP ING5 INKA2 INPP5D IQCB1 IQCH IQGAP2 IRF6 IRGQ ISG15 ISYNA1 ITGA1 ITGA2B ITGA3 ITGA6 ITM2C ITPRIP JMJD7 JPH3 JPT1 KANK1 KANK3 KATNAL2 KCNA6 KCNC4 KCNH2 KCNMB4 KCNN1 KCNQ2 KCNS3 KCNT2 KDF1 KDM4B KDM4D KIAA0586 KIF14 KIF15 KIF17 KIF18A KIF18B KIF1A KIF20A KIF20B KIF21B KIF22 KIF23 KIF24 KIF2C KIF3C KIF5C KIFC1 KIT KLC2 KLC4 KLHDC4 KLHDC8A KLHDC9 KLHL26 KLHL3 KLK8 KMT5C KNOP1 KNSTRN KNTC1 KPNA2 KPNA5 KRABD3 KREMEN2 KRT18 KRT19 KRT7 KRT8 KRTCAP3 L1TD1 L2HGDH L3MBTL1 LACTB2 LAD1 LAMA1 LAMA5 LAMC3 LAPTM4B LARGE1 LDAF1 LDHB LDLR LEFTY2 LEMD1 LETM1 LHPP LIF LIG1 LIMK1 LIN28A LIN28B LIPG LIPT1 LMNB1 LMNB2 LONP1 LPAR2 LPCAT1 LRATD2 LRFN1 LRIF1 LRIG1 LRP8 LRPPRC LRRC23 LRRC3 LRRC34 LRRC37B LRRC3B LRRC61 LRRC8B LRRN1 LRRTM4 LSM4 LSR LSS LTA4H LY6E LYPD6 MACC1 MACROD1 MAD2L1 MAD2L2 MAEL MAK MAL2 MANBA MANEAL MANSC1 MAP3K8 MAP6D1 MAPK12 MAPK13 MAPK15 MARCKSL1 MARK1 MARS2 MARVELD2 MARVELD3 MASP1 MAST1 MAST3 MASTL MATK MC1R MCAT MCF2L2 MCM2 MCM3 MCM3AP MCM4 MCM5 MCM6 MCM7 MCM8 MCMDC2 MCOLN3 MCUB MDGA2 MDK MED12L MED22 MEGF6 MEIOB MELK METTL21A METTL27 MEX3A MFSD12 MGAT5B MGME1 MGST1 MIB2 MICA MICB MIMS2 MIPEP MIS18A MIS18BP1 MMD MMS22L MND1 MOB1B MOCS3 MORN1 MORN4 MPHOSPH9 MPP7 MPZL3 MREG MRPL10 MRPL2 MRPL28 MRPL42 MRPS17 MRPS26 MSANTD3 MSH2 MSH6 MSI1 MSMO1 MST1R MT1X MTA3 MTBP MTCL3 MTFR1 MTFR2 MTHFD1L MUC3A MUC4 MUTYH MVB12B MX1 MYBL2 MYBPC2 MYCL MYCN MYO15A MYO1F MYO5C NACC1 NALF1 NARS1 NASP NAT14 NBEAL2 NCAPG NCAPH NCCRP1 NDC80 NDRG4 NEB NECTIN2 NEFH NEFL NEFM NEIL3 NEK2 NELFA NES NETO1 NEURL1 NFASC NFATC2IP NFE2 NFE2L3 NFKBIB NHERF1 NHLRC3 NHSL3 NIF3L1 NIPAL1 NIPSNAP1 NIT1 NKAIN1 NKAIN4 NKD1 NLGN1 NLGN2 NMB NMRK2 NMU NOD1 NOTCH1 NPAS1 NPFFR2 NPHP4 NPIPB11 NPM3 NPR1 NQO1 NR2F6 NRBP2 NRG3 NRTN NRXN1 NSUN7 NT5DC1 NT5DC3 NTAQ1 NTHL1 NTN4 NTS NUCKS1 NUDT15 NUDT7 NUF2 NUP107 NUP133 NUP155 NUP205 NUP210 NUP43 NUP62 OBSCN OCIAD2 OCLN ODAD2 OGDHL OGFR ORC1 ORC6 OSTM1 OXLD1 OXTR P2RY1 PACSIN3 PADI2 PAFAH1B3 PAICS PAIP2B PAK6 PALB2 PANX1 PAOX PAQR4 PAQR8 PARD6B PARN PARP1 PARPBP PASK PAWR PCBD2 PCDHA11 PCDHA3 PCDHA4 PCDHA6 PCDHA7 PCDHAC2 PCDHGA11 PCDHGB7 PCK2 PCNX2 PCNX3 PCYOX1L PDCD2L PDE10A PDE6B PDHA1 PDLIM1 PDLIM3 PDP2 PDPR PDXP PELI3 PER2 PERP PEX10 PEX14 PEX19 PFAS PFKFB2 PFKP PGAM5 PGAP4 PGBD4 PGD PGPEP1 PHETA1 PHF21B PHF7 PHGDH PHLDB3 PHRF1 PIAS4 PIDD1 PIERCE1 PIF1 PIK3CD PIK3IP1 PIK3R4 PIM2 PIMREG PINLYP PINX1 PIP5KL1 PIPOX PIR PIWIL2 PKD1L2 PKIB PKN3 PKP2 PLA2G3 PLA2G7 PLAU PLCB2 PLCD3 PLCG2 PLCH1 PLCXD1 PLD5 PLEKHA8 PLEKHB2 PLEKHG3 PLEKHG6 PLEKHH1 PLIN2 PLK1 PLPP2 PLPPR3 PLSCR1 PLTP PLXND1 PMAIP1 PMEL PNMA2 PNMA8A PNP PNPLA2 PNPLA3 PNPO POC1A PODXL POLA2 POLD1 POLE POLG2 POLI POLQ POLR1G POLR3G POM121 POU5F1 POU6F1 PPAN PPAT PPCDC PPL PPM1E PPM1J PPOX PPP1R13B PPP1R14A PPP1R26 PPP1R35 PPP1R9A PPP2R3B PPP6R1 PPRC1 PRAG1 PRDX3 PREX2 PRKAR1B PRKAR2B PRKCG PRKCH PRKCQ PRKD2 PRKDC PRKG2 PROCA1 PROM1 PROSER1 PRR11 PRSS12 PRSS16 PRSS8 PSAT1 PSMB8 PSPH PSRC1 PSTPIP2 PTBP1 PTGR2 PTP4A3 PTPN5 PTPRN PTPRU PTTG1 PUDP PUS7 PXN PYCR3 QNG1 QPCTL QPRT QRSL1 RAB11FIP4 RAB20 RAB25 RAB37 RAB38 RAB3B RAB3C RAB3D RAB40C RABL6 RAD18 RAD51 RAD51AP1 RAD51B RAD54B RAD54L RADIL RANBP3 RANGAP1 RAPGEFL1 RASGEF1A RASGRF2 RASIP1 RASL10B RASSF4 RASSF7 RAVER1 RBFOX3 RBM11 RBM15B RBM24 RBM38 RBM46 RBM47 RBPMS2 RCAN3 RCC2 RCCD1 RDH14 RDM1 REC8 RECQL4 RECQL5 REEP2 REL REPIN1 RESF1 REXO1 RFC2 RFC4 RFC5 RFX2 RFX5 RGL3 RGMA RGS16 RGS17 RHBDF2 RHNO1 RHOV RHPN1 RHPN2 RIMKLA RIMS3 RIOX1 RIPK4 RIPOR2 RMI2 RND1 RNF126 RNF157 RNF166 RNF182 RNF213 RNF43 RNFT2 RPA1 RPAP1 RPP25 RPRM RPS2 RPS6KA2 RPS6KA5 RPS6KL1 RRM2 RRP12 RRP1B RTKN2 RTL10 RTN2 RTN4R RTTN RUBCNL RUMY1 RUMY2 RUMY3 RUMY4 RYR1 S1PR5 SACK1B SACK1G SALL2 SALL3 SALL4 SAMD10 SAPCD2 SASS6 SBNO2 SCAND3 SCARF1 SCD SCG3 SCG5 SCN1B SCN4A SCN5A SCO1 SCRIB SCRN2 SDAD1 SDHAF4 SDK1 SDR42E1 SELENON SELENOV SEMA3F SEMA4A SEMA5B SEMA6B SEMA6C SERPINB9 SETD1A SEZ6L2 SFI1 SFMBT2 SGO1 SGSM1 SH2B2 SH2B3 SH2D3A SH2D5 SH3BGR SH3BGRL2 SH3GL3 SH3YL1 SHC2 SHC3 SHISA5 SHISA9 SHISAL2B SHKBP1 SHMT1 SHPK SHROOM3 SINHCAF SIPA1L3 SIRT5 SIRT7 SIX3 SIX6 SKA1 SKA3 SKIC2 SKP2 SLAIN1 SLC11A2 SLC15A3 SLC16A1 SLC16A12 SLC16A7 SLC19A1 SLC19A2 SLC1A5 SLC1A6 SLC22A15 SLC24A1 SLC25A21 SLC25A26 SLC25A29 SLC27A5 SLC29A2 SLC2A11 SLC2A12 SLC2A14 SLC2A3 SLC2A4 SLC2A6 SLC35E2B SLC37A1 SLC38A1 SLC39A8 SLC3A2 SLC45A4 SLC47A1 SLC4A11 SLC4A8 SLC5A10 SLC60A2 SLC6A15 SLC7A11 SLC7A5 SLCO1A2 SLCO1B1 SLCO4A1 SLCO4C1 SLCO5A1 SLFN13 SLITRK5 SMARCA4 SMARCC1 SMPD2 SMPDL3B SMS SMURF1 SNAPC1 SNAPC5 SNCA SNIP1 SNN SNRPA SNRPF SNRPN SNTG2 SNX10 SNX33 SORCS2 SORD SORL1 SORT1 SOWAHC SOX11 SOX13 SOX15 SOX2 SOX21 SP8 SPACA6 SPAG4 SPAG5 SPC25 SPINDOC SPINT1 SPINT2 SPIRE2 SPOCK2 SPRING1 SPSB1 SPSB4 SPTSSB SQLE SRC SREBF1 SREBF2 SRFBP1 SRRM3 SS18L1 SSC4D SSH3 SSX2IP ST14 ST3GAL6 ST6GAL1 ST6GALNAC2 ST6GALNAC3 ST6GALNAC5 ST8SIA2 ST8SIA3 STAP2 STAR STARD4 STARD5 STC2 STK24 STK32C STK33 STMN1 STOM STRA6 STX1B STX3 STXBP2 SUGP2 SULT4A1 SUV39H2 SV2A SVOPL SYCE2 SYCP2L SYNE2 SYNE4 SYNGR3 SYNJ2 SYT1 SYT6 SYTL1 TACC3 TAF1C TAF6 TANGO6 TAP1 TAP2 TBCE TC2N TCERG1L TCF15 TCF3 TCF7L1 TCOF1 TCP10L TDRKH TEAD2 TEAD4 TECPR1 TEDC2 TENT5B TERF1 TERT TES TESC TESMIN TEX15 TFAM TFAP2C TFB1M TFCP2L1 TFPI2 TFR2 TGIF1 TGIF2 THAP5 THEMIS2 TICRR TIGD1 TIMELESS TINAGL1 TIPE1 TIPIN TJP3 TKFC TKT TLCD4 TLR5 TM6SF1 TM7SF2 TMC6 TMCO6 TMEFF1 TMEM108 TMEM125 TMEM129 TMEM132A TMEM132B TMEM132D TMEM154 TMEM161A TMEM170A TMEM170B TMEM177 TMEM178B TMEM185B TMEM201 TMEM245 TMEM256 TMEM38A TMEM52 TMEM53 TMEM54 TMEM59L TMEM92 TMEM97 TMPRSS2 TNFAIP8 TNFRSF10A TNFRSF10B TNFRSF10C TNFRSF21 TNK1 TNNT1 TOM1L1 TONSL TOP1MT TOP2A TOP6BL TP73 TPCN1 TPD52 TPD52L1 TPRKB TPX2 TRABD2A TRAIP TRAK1 TRANK1 TRAPPC6A TRHDE TRIM14 TRIM21 TRIM26 TRIM28 TRIM56 TRIM59 TRIM6 TRIM65 TRIM71 TRIP10 TRIP13 TRMT5 TRNT1 TROAP TSEN2 TSPAN13 TSPAN15 TSPYL5 TSTD1 TTC19 TTF1 TTF2 TTI1 TTLL6 TTYH1 TUBB2B TULP1 TUNAR TUT1 TVP23C TYMS TYSND1 TYW5 TZMP1 UBE2C UBE2L6 UBE2T UBE2V1 UBE3D UBXN2A UBXN2B UCHL1 UCK2 UGT3A1 UGT3A2 UHRF1 ULK1 ULK3 UNC13B UNC13D UNC5D UNC79 UNG UNKL UPP1 UQCC3 UQCRHL USHBP1 USP10 USP44 USP45 USP53 USP6NL VAMP8 VANGL2 VASH2 VAT1 VAT1L VIPR2 VPS13A VPS33A VPS37C VRK1 VRTN VSIG10 VSIG10L VWCE VWDE WASF1 WASF3 WASHC1 WBP11 WDHD1 WDR18 WDR19 WDR24 WDR37 WDR54 WDR6 WDR62 WDR72 WDR76 WDR86 WEE1 WFDC2 WFIKKN1 WIPF3 WNK2 WRAP53 WSCD1 XAB2 XPO5 XRCC2 XRCC3 YBX3 YEATS2 YEATS4 ZBTB42 ZBTB45 ZBTB46 ZBTB8B ZC3H18 ZCCHC10 ZDHHC22 ZDHHC23 ZFP42 ZFP57 ZFP82 ZFR2 ZGRF1 ZHX2 ZIC2 ZIC5 ZIK1 ZKSCAN3 ZKSCAN4 ZMYM1 ZNF10 ZNF100 ZNF101 ZNF107 ZNF114 ZNF12 ZNF132 ZNF134 ZNF136 ZNF138 ZNF14 ZNF141 ZNF154 ZNF165 ZNF180 ZNF19 ZNF205 ZNF212 ZNF214 ZNF217 ZNF219 ZNF225 ZNF226 ZNF229 ZNF230 ZNF234 ZNF254 ZNF256 ZNF260 ZNF267 ZNF268 ZNF28 ZNF280B ZNF286A ZNF296 ZNF304 ZNF311 ZNF320 ZNF329 ZNF334 ZNF34 ZNF341 ZNF382 ZNF383 ZNF385C ZNF404 ZNF417 ZNF425 ZNF426 ZNF43 ZNF433 ZNF439 ZNF444 ZNF461 ZNF468 ZNF470 ZNF48 ZNF483 ZNF486 ZNF490 ZNF492 ZNF493 ZNF496 ZNF518A ZNF519 ZNF530 ZNF544 ZNF549 ZNF554 ZNF555 ZNF560 ZNF572 ZNF578 ZNF581 ZNF586 ZNF587B ZNF589 ZNF597 ZNF607 ZNF611 ZNF613 ZNF619 ZNF620 ZNF626 ZNF646 ZNF662 ZNF665 ZNF667 ZNF669 ZNF670 ZNF681 ZNF69 ZNF691 ZNF695 ZNF696 ZNF701 ZNF714 ZNF717 ZNF721 ZNF724 ZNF730 ZNF732 ZNF737 ZNF738 ZNF74 ZNF749 ZNF75A ZNF765 ZNF766 ZNF77 ZNF775 ZNF776 ZNF778 ZNF782 ZNF784 ZNF786 ZNF792 ZNF793 ZNF799 ZNF808 ZNF813 ZNF829 ZNF835 ZNF837 ZNF839 ZNF845 ZNF846 ZNF85 ZNF850 ZNF875 ZNF880 ZNF888 ZNF891 ZNF90 ZNG1F ZNHIT2 ZNRF2 ZP3 ZSCAN10 ZSCAN2 ZSCAN5A ZSWIM4 ZW10
Column: mmc3.xlsx-Marged-Unnamed_6
Caption: Multimedia component 3

Genes (12): ALPL COL1A1 COL2A1 IBSP MSGN1 NANOG PAX9 RPS13 RUNX2 SP7 TBXT TCF15
Column: mmc1.docx-0-Target
Caption: Multimedia component 1

Paper: PMC10582276 (part 3 of 3)
